Source: Rummagene, which extracts columns of genes from supplementary tables. Genes are given as human symbols even where the study used another organism, and not in the table's order.

Genes (2448): A4GALT, AANAT, AASS, ABAT, ABCA12, ABCA7, ABCC1, ABCD1, ABCD2, ABCG1, ABHD12, ABI2, ABL1, ABL2, ABLIM3, ABRA, ACAA2, ACACB, ACADVL, ACAN, ACE, ACE2, ACER1, ACIN1, ACKR1, ACLY, ACOD1, ACSL3, ACSM1, ACTN2, ACTN3, ACTR3, ACVRL1, ADA2, ADAM10, ADAM15, ADAM2, ADAM22, ADAM8, ADAMTS3, ADAMTS7, ADARB1, ADCY1, ADCY5, ADCY6, ADCY7, ADCY8, ADCY9, ADCYAP1R1, ADD1, ADD3, ADGRB1, ADGRG1, ADGRV1, ADH1B, ADIPOQ, ADORA1, ADORA2A, ADORA2B, ADRA2A, ADRA2C, ADRB2, ADSS1, AFDN, AFG3L2, AFMID, AGBL2, AGK, AGL, AGR2, AGT, AGTR2, AGXT, AHCYL1, AHR, AHSG, AICDA, AIF1, AIFM1, AIFM3, AK3, AKAP13, AKAP4, AKAP8, AKAP8L, AKAP9, AKR1C1, AKR1C2, AKR1C3, AKR1C4, AKT1, AKT2, ALAS2, ALCAM, ALDH1A1, ALDH1A3, ALDH1L2, ALDH3B1, ALDOA, ALG1L2, ALG6, ALOX12B, ALOX15, ALOXE3, ALS2, ALX4, AMBRA1, AMIGO3, AMPD3, ANAPC11, ANG, ANGPT2, ANK2, ANK3, ANKRD13A, ANKRD13C, ANO6, ANP32B, ANXA1, AOX1, AP1G1, AP1M1, AP1S2, AP2A1, AP3S1, AP4B1, APC2, APIP, APLF, APLN, APOA1, APOA2, APOB, APOBEC1, APOBEC3A, APOBEC3B, APOBEC3D, APOC2, APOC3, APOD, APOE, APOH, APOL5, APP, APPL1, AQP9, ARC, AREG, ARF1, ARF6, ARG1, ARG2, ARHGAP4, ARHGAP6, ARHGEF2, ARHGEF9, ARID2, ARID4A, ARK2C, ARL13A, ARL2, ARPC1A, ARPC2, ARPC5, ARPP19, ARRB2, ARSB, ARX, ASCL1, ASCL2, ASH1L, ASIP, ASPA, ASPH, ASTN2, ATF4, ATF6B, ATG5, ATM, ATP11A, ATP13A2, ATP1A2, ATP1A4, ATP2A2, ATP2B1, ATP2B4, ATP5F1B, ATP5F1C, ATP5IF1, ATP5ME, ATP5MGL, ATP5PD, ATP6AP2, ATP6V0C, ATP6V1A, ATP6V1B2, ATP6V1C2, ATP6V1G2, ATP7A, ATP7B, ATP8A1, ATP8A2, ATRX, ATXN3, AURKC, AVIL, AVP, AVPR1A, AVPR2, AWAT1, B3GALT5, B3GAT3, B3GNT3, B4GALNT2, B4GALT3, B4GALT6, B4GAT1, BAD, BAIAP2, BAK1, BASP1, BATF, BAX, BAZ1A, BBC3, BBS2, BBS5, BCAP31, BCCIP, BCL2, BCL2L1, BCL3, BDKRB2, BDNF, BECN1, BEST3, BGN, BHLHE40, BIN1, BIRC3, BLM, BLOC1S3, BLOC1S6, BMERB1, BMP10, BMP2, BMP4, BMP5, BMP6, BMP7, BMP8A, BMPER, BMPR1A, BMPR2, BNIP3, BPIFA1, BRAF, BRAT1, BRCA1, BRIP1, BRK1, BRSK2, BST1, BTBD9, BTN2A2, BTN3A2, BUB1B, C12orf57, C1QTNF1, C1QTNF12, C1QTNF2, C1QTNF3, C2CD3, C3, C5AR1, C5AR2, CA2, CAB39, CABP4, CACNA1C, CACNA1D, CACNA1G, CACNB3, CACNG4, CACNG5, CACNG8, CACTIN, CADM1, CALCRL, CALM1, CALM2, CALM3, CAMK2D, CAMKK2, CAMKMT, CAMSAP1, CAMSAP2, CAP2, CAPN10, CAPRIN1, CAPZB, CARD10, CARD16, CARD8, CARM1, CARMIL1, CASK, CASQ2, CASTOR1, CATSPER2, CATSPERZ, CAV1, CAV3, CAVIN1, CBL, CBLB, CBLIF, CBS, CCDC120, CCDC125, CCDC93, CCK, CCL11, CCL19, CCL26, CCL3, CCL5, CCN2, CCNO, CCR1, CCR2, CCR5, CCR6, CCR9, CCT3, CCT4, CD109, CD1B, CD2, CD200, CD226, CD274, CD28, CD300A, CD34, CD38, CD40LG, CD55, CD74, CD81, CDA, CDC20, CDC34, CDC42EP2, CDC42EP3, CDC73, CDCA5, CDCA8, CDH17, CDH20, CDH23, CDIP1, CDIPT, CDK2AP2, CDK5, CDK5RAP3, CDK6, CDKL3, CDKN1A, CDKN1B, CDKN1C, CDKN2B, CDKN2C, CDKN2D, CDT1, CDX2, CEACAM1, CEBPA, CEBPB, CEBPE, CEBPG, CEBPZ, CELF1, CELF3, CELSR2, CENPF, CENPQ, CEP43, CEP97, CER1, CERT1, CETP, CFAP44, CFAP53, CFHR4, CFL1, CFL2, CGRRF1, CHCHD4, CHD8, CHEK1, CHEK2, CHGA, CHI3L1, CHIA, CHMP2A, CHMP2B, CHMP3, CHMP4B, CHMP4C, CHMP5, CHN1, CHP1, CHRM2, CHRM3, CHRM5, CHRNA3, CHRNA4, CHRNA7, CHRNB1, CHST12, CHST13, CHST3, CHUK, CIART, CIB1, CIDEA, CIITA, CITED1, CLASP1, CLASP2, CLC, CLCF1, CLCN2, CLDN1, CLDN16, CLDN3, CLDN9, CLGN, CLIC2, CLIC4, CLK2, CLN3, CLN8, CLPP, CLTA, CLTC, CLTRN, CLU, CMKLR1, CNGB1, CNIH2, CNKSR3, CNOT10, CNOT12, CNR1, CNR2, CNST, CNTN1, CNTN2, CNTNAP2, CNTRL, COA1, COL11A1, COL27A1, COL2A1, COL3A1, COL4A3, COMP, COQ6, CORO1A, CORO1C, COX11, COX14, COX15, COX6A1, COX6B1, COX6C, CPEB3, CPLX1, CPLX2, CPS1, CPSF3, CPSF6, CPT1B, CPT2, CPTP, CR2, CRABP2, CRB1, CREB3, CREBBP, CREBL2, CREBRF, CRH, CRHBP, CRHR1, CRHR2, CRISP3, CRK, CRKL, CRMP1, CROCC, CRY2, CRYAB, CRYBA1, CRYZL2P-SEC16B, CSF1, CSF1R, CSF3, CSH1, CSK, CSNK1A1, CSNK1D, CSNK2A1, CSNK2A2, CSPG4, CST9L, CTCF, CTDP1, CTH, CTNNA1, CTNNB1, CTNND2, CTNS, CTPS1, CTSE, CTSG, CTSH, CTSL, CTSV, CTSZ, CUBN, CUL4A, CX3CL1, CXADR, CXCL11, CXCL12, CXCL13, CXCL3, CXCR4, CXCR6, CYB5R5, CYBA, CYBB, CYC1, CYFIP1, CYLD, CYP11B2, CYP19A1, CYP1A2, CYP1B1, CYP26A1, CYP27B1, CYP2C18, CYP2C19, CYP2C8, CYP2F1, CYP4B1, CYP4F2, CYP7A1, CYSLTR1, DAB2, DAB2IP, DAG1, DAP, DAPK2, DAXX, DAZL, DBF4, DBH, DBN1, DCBLD2, DCC, DCHS1, DCLK1, DCLK2, DCN, DCP2, DCST1, DCUN1D3, DDB1, DDB2, DDC, DDHD1, DDHD2, DDI2, DDIT4, DDX1, DDX3X, DEDD2, DEFA1B, DEFA3, DEFA6, DEFB104B, DEFB4A, DERL2, DGKA, DGKE, DGKG, DGKQ, DHX36, DHX9, DICER1, DIO3, DIS3L2, DKK1, DKK3, DLC1, DLG1, DLG3, DLG4, DLL1, DLL4, DLX5, DMBT1, DMPK, DMRT1, DMRTA1, DMRTA2, DMTN, DNAAF4, DNAH1, DNAH11, DNAH7, DNAJA1, DNAJB1, DNAJB5, DNAJB6, DNAJC30, DNM1, DNM2, DNMT1, DNMT3A, DNMT3B, DNPH1, DOCK1, DOCK2, DOCK4, DOCK7, DOK5, DOP1A, DPH1, DPM1, DPP4, DPYSL2, DRAXIN, DRC2, DRC4, DRD1, DRD2, DRD3, DRD5, DSG2, DSG4, DTX1, DUOX1, DUOX2, DUSP1, DUSP10, DUSP3, DUSP6, DUSP7, DUSP8, DVL2, DVL3, DYNC1H1, DYSF, DZIP1, E2F1, EAPP, EBI3, ECE1, ECT2, EDA, EDIL3, EDN1, EDN2, EDNRA, EEF2KMT, EFNA1, EFNA5, EFNB1, EFNB2, EFNB3, EFS, EGF, EGFLAM, EGFR, EGR1, EGR2, EHD1, EIF3B, EIF4A3, EIF4E, EIF5A2, ELANE, ELF5, ELL, ELP4, ELP5, EMP2, EMX1, EN1, ENG, ENPP1, ENPP2, ENTR1, ENY2, EOMES, EP300, EPAS1, EPHA2, EPHA4, EPHA5, EPHA7, EPHB2, EPHX2, EPO, EPOR, EPRS1, EPS8, ERAP1, ERBB2, ERBB3, ERCC2, ERCC3, ERCC4, ERCC6, EREG, ERFE, ERLIN1, ERP29, ERRFI1, ESR1, ETF1, ETFBKMT, ETV2, ETV5, EVI2B, EVL, EVPL, EXOC3L2, EXOC6B, EXOSC10, EXOSC5, EXOSC8, EXTL3, EYA1, EYA4, EZH1, EZH2, F11R, F13B, F2, F2R, F2RL1, F8, FA2H, FABP1, FABP4, FADD, FAF1, FAIM2, FAM107A, FAM13A, FAM168A, FANCA, FANCC, FANCM, FAP, FARP1, FASLG, FASN, FAT1, FAT4, FBLN1, FBN2, FBP1, FBXL5, FBXO22, FBXO5, FBXO6, FBXO7, FBXO9, FBXW7, FCGR2B, FCRL3, FEM1B, FER, FFAR1, FFAR3, FGA, FGB, FGD2, FGD4, FGF1, FGF10, FGF12, FGF13, FGF16, FGF2, FGF23, FGF3, FGF7, FGF8, FGF9, FGFBP1, FGFR1, FGFR2, FGFR3, FKBP1A, FKBP1B, FKBP8, FLCN, FLNA, FLOT1, FLT1, FLVCR1, FMN1, FMO1, FMR1, FN1, FNIP1, FNIP2, FNTA, FOLR1, FOS, FOXA2, FOXB1, FOXC1, FOXF1, FOXJ1, FOXN3, FOXO1, FOXO3, FOXP2, FOXP3, FRS2, FRY, FSHR, FST, FSTL4, FTH1, FUT8, FXN, FXYD2, FYN, FZD1, FZD10, FZD3, FZD5, FZD7, G6PC1, G6PD, GAB2, GABARAPL2, GABRG2, GADD45A, GADD45G, GAPDH, GAPT, GAR1, GAS6, GATA1, GATA2, GATA3, GATA5, GATA6, GBA1, GBP1, GCC2, GCG, GCGR, GCLC, GCM1, GCNT1, GCSAML, GDF15, GDF6, GDNF, GDPD1, GET3, GFPT2, GGNBP2, GGT5, GGTLC3, GH1, GHRHR, GHRL, GHSR, GIP, GIPC1, GIT1, GJA5, GJB2, GJB6, GK, GK5, GLA, GLDC, GLG1, GLI1, GLI2, GLI3, GLIPR2, GLRX3, GLS2, GLUD1, GLUL, GMPR2, GMPS, GNA15, GNAI1, GNAI3, GNAT3, GNB1, GNG7, GNGT1, GNS, GOLGA4, GOPC, GORASP1, GOT2, GP1BA, GPAA1, GPAM, GPAT4, GPC1, GPC3, GPC4, GPD1L, GPER1, GPHB5, GPM6B, GPR171, GPR183, GPR37, GPR4, GPSM2, GPX1, GRAMD1B, GREM1, GRHL2, GRID2, GRIN1, GRIN2A, GRIN3A, GRIN3B, GRINA, GRK2, GRK4, GRN, GRP, GSC, GSK3A, GSK3B, GSTM2, GSTP1, GTF2H2, GTF2H4, GUCY1A1, GUK1, GYG1, H1-1, H1-6, H2BC11, H3C12, H3C8, H4C12, HAGH, HAMP, HAP1, HAUS1, HAVCR2, HAX1, HBA2, HBB, HBE1, HCLS1, HDAC1, HDAC2, HDAC4, HDAC8, HDAC9, HECW1, HES1, HES5, HEXB, HEY2, HEYL, HFE, HFM1, HGF, HHATL, HHLA2, HIF1A, HIF1AN, HIP1, HIPK1, HIPK2, HIPK3, HLA-C, HLA-DMB, HLA-DRA, HLA-E, HLA-G, HLX, HMG20B, HMGA1, HMGA2, HMGB1, HMGCR, HMGCS1, HMOX1, HNRNPA2B1, HNRNPC, HNRNPK, HNRNPR, HNRNPU, HOGA1, HOXA1, HOXA11, HOXA3, HOXB7, HOXD9, HPCA, HPRT1, HPS4, HPSE, HRAS, HRG, HS3ST6, HSBP1, HSD17B4, HSD17B8, HSF1, HSFX4, HSP90AA1, HSPA14, HSPA5, HSPA6, HSPA8, HSPB1, HSPD1, HSPH1, HTN3, HTR1B, HTR1D, HTR2A, HTR2B, HTR2C, HTRA2, HUWE1, HYAL4, ICAM1, ICOS, ID2, IDH2, IDI2, IDO1, IFI16, IFI6, IFIH1, IFITM3, IFITM5, IFNA10, IFNA2, IFNB1, IFNL3, IFT172, IFT88, IGF1, IGF2BP1, IHH, IHO1, IL10, IL11, IL12A, IL12B, IL13, IL15, IL17F, IL18, IL1A, IL1B, IL1R1, IL1RN, IL23A, IL23R, IL24, IL2RA, IL31RA, IL33, IL36RN, IL4R, IL6, IL6ST, IL7, IL7R, IL9, ILK, IMPA1, IMPDH2, INHBA, INHBB, INMT, INO80, INPP1, INPP5D, INPP5K, INS, INSIG1, INSIG2, INSL3, INSM1, INSR, INTU, IPPK, IQCF1, IQGAP2, IQGAP3, IRAK3, IRF1, IRF3, IRF7, IRF9, IRS1, IRS2, ISL1, ITGA1, ITGA2, ITGA4, ITGA6, ITGB1BP1, ITGB2, ITGB3, ITGB3BP, ITGB5, ITGB8, ITPK1, ITPKB, ITPR1, JAG1, JAK1, JAK2, JAK3, JAKMIP1, JSRP1, JUN, KANSL1, KAT2A, KATNB1, KCNA1, KCNA2, KCNC2, KCNE2, KCNE4, KCNG1, KCNH2, KCNJ10, KCNJ2, KCNJ3, KCNK2, KCNQ1, KCNU1, KDELR1, KDM1A, KDM4B, KDM5B, KDM6A, KEAP1, KHDRBS1, KHDRBS2, KIF11, KIF18B, KIF20B, KIF5B, KIFC1, KISS1, KIT, KLF2, KLHDC3, KLHDC8B, KLHL15, KLHL41, KLK1, KLK8, KLRC2, KLRK1, KMT2A, KNL1, KPNA7, KPNB1, KPTN, KRAS, KRT71, KYNU, LACRT, LAMP1, LAMTOR5, LARP1, LARS1, LARS2, LAT, LBP, LCA5, LCE1C, LCLAT1, LDB1, LDHC, LEF1, LEO1, LEP, LEPROT, LGALS1, LGALS9, LGI4, LIF, LIG1, LILRA5, LILRB1, LILRB2, LIMD1, LIMK1, LIN28A, LIPC, LMAN2, LMNA, LMOD1, LOXL3, LPCAT1, LPIN1, LRCH1, LRFN4, LRFN5, LRG1, LRIG1, LRIG2, LRP1, LRP2, LRP4, LRP5, LRP6, LRRK2, LRRTM1, LRWD1, LSM11, LSM7, LSR, LTA, LTBP1, LTF, LTO1, LUZP1, LYN, LYNX1, LYPD6, LYPLA2, LYST, LYVE1, LZTS2, M1AP, MACROH2A1, MAD2L1, MAD2L2, MAEA, MAFG, MAK, MALT1, MAP2, MAP2K1, MAP3K5, MAP4K1, MAP4K2, MAPK14, MAPK15, MAPK3, MAPK7, MAPK8IP1, MAPK8IP2, MAPK8IP3, MAPRE1, MAPRE2, MAPT, MARK4, MARVELD2, MATN2, MAU2, MBD5, MBOAT2, MBOAT7, MCIDAS, MCL1, MCM10, MCOLN2, MCU, MDFIC, MDH1B, MDK, MDM2, ME1, MED1, MEF2A, MEF2C, MEGF8, MEIOB, MERTK, MESD, MESP1, MET, METAP1, METAP2, METRNL, MEX3C, MGAT1, MICALL1, MID1IP1, MIEF2, MINDY4B, MKKS, MKS1, MLH1, MMP11, MMP12, MMP13, MMP20, MMP21, MMP9, MORC2, MOSMO, MOV10, MPHOSPH10, MPHOSPH6, MREG, MRPL13, MRPS9, MSH2, MSN, MSTN, MSTO1, MSX2, MT-CO2, MT-ND5, MT1B, MT1M, MT3, MT4, MTF2, MTFR1L, MTG1, MTHFD1, MTHFD1L, MTIF3, MTMR2, MTMR6, MTO1, MTOR, MTPN, MUC19, MUS81, MUSK, MYADM, MYB, MYBPC1, MYBPC3, MYC, MYCBP2, MYH6, MYH7, MYH8, MYH9, MYLK, MYO1C, MYO7A, MYOC, MYOD1, MYOG, MYOZ1, NAA25, NAA30, NAB2, NACC2, NAGA, NAT10, NAXE, NBN, NCAM2, NCAN, NCAPG2, NCBP1, NCBP2, NCF1, NCKAP1, NCKAP1L, NCOA1, NCR3, NDC80, NDEL1, NDUFA10, NDUFS6, NEBL, NECAB2, NEDD4, NEDD4L, NELFE, NET1, NEURL1, NEUROD1, NEUROG1, NF1, NFATC2, NFATC4, NFE2L2, NFIB, NGFR, NHERF1, NHERF4, NIBAN2, NISCH, NKTR, NKX2-1, NKX2-2, NKX2-5, NKX3-1, NKX6-2, NLGN4X, NLK, NLRC3, NLRP2, NLRP2B, NLRP3, NLRP7, NLRX1, NME1, NME2, NME4, NME5, NMNAT1, NMU, NNT, NOA1, NOBOX, NOD2, NODAL, NOG, NOL9, NOP53, NOS1, NOS1AP, NOS3, NOTCH1, NOTCH2, NOTCH4, NOX5, NPC1, NPHP3, NPHS1, NPHS2, NPLOC4, NPM1, NPNT, NPPA, NPPC, NPR2, NPR3, NPSR1, NPY2R, NPY5R, NQO1, NR1H3, NR1H4, NR2C1, NR2F6, NR4A1, NR4A3, NR5A2, NRBF2, NRG1, NRL, NRP1, NRXN1, NSD2, NSG1, NSMCE2, NSUN3, NT5C2, NT5C3B, NTF3, NTRK1, NTSR2, NUDT15, NUDT16, NUDT5, NUMA1, NUP188, NUP210, NUP35, NUP42, NUP62, NUP88, NUP98, NUPR1, NUTF2, OAT, OCA2, OCRL, OCSTAMP, ODAD3, ODF2L, OLFM1, OLFM4, ONECUT1, OPN5, OPRD1, OPRK1, OPRL1, OPRM1, OR13F1, OR1A2, OR52E2, OR52W1, OR56A4, ORMDL1, OSBPL6, OSR1, OSR2, OTOL1, OTOP1, OTP, OTUD7B, OVGP1, OVOL2, OXA1L, OXT, P2RX1, P2RX2, P2RX7, P2RY11, P2RY12, P2RY6, P3H1, PACSIN1, PADI2, PADI4, PAF1, PAFAH1B1, PAIP1, PAK1, PAK3, PAK4, PAM, PAM16, PANO1, PANX1, PARD3, PARD3B, PARK7, PARN, PARP1, PARP11, PARP2, PATL2, PAWR, PAX2, PAX6, PAX8, PAXIP1, PCGF1, PCGF6, PCID2, PCK1, PCMTD1, PCSK4, PCSK5, PCSK9, PCYOX1L, PDCD10, PDCD4, PDE11A, PDE4B, PDE4D, PDE6A, PDE7A, PDGFB, PDGFD, PDGFRA, PDHB, PDHX, PDK2, PDK4, PDP1, PDPN, PDS5A, PDSS2, PEBP1, PELI1, PENK, PER2, PERM1, PEX12, PEX13, PEX14, PFKFB1, PFKL, PFN4, PGBD5, PGLYRP2, PGLYRP3, PGP, PHACTR1, PHACTR3, PHACTR4, PHAX, PHB2, PHF13, PHF14, PHF8, PHKB, PHLDB1, PHOX2A, PHPT1, PI4KA, PIAS1, PIAS4, PICALM, PIERCE1, PIF1, PIH1D1, PIK3AP1, PIK3C3, PIK3CB, PIK3CG, PIK3IP1, PIK3R5, PIK3R6, PIKFYVE, PIN1, PJA2, PKD2, PKDCC, PKDREJ, PKM, PKP2, PKP3, PLA2G10, PLA2G12A, PLA2G1B, PLA2G2A, PLA2G2D, PLA2G2F, PLA2G3, PLA2G5, PLA2R1, PLAA, PLAG1, PLAT, PLCB1, PLCB2, PLCB3, PLCH2, PLCL1, PLCL2, PLD4, PLET1, PLIN5, PLK1, PLK2, PLK3, PLK5, PLN, PLPPR3, PLXND1, PMAIP1, PML, PMVK, PNKP, POC1B, PODXL, PODXL2, POLA1, POLB, POLD1, POLDIP2, POLM, POLR2A, POLR2I, POLR3F, POLR3G, POMK, POMZP3, PON3, POP4, POR, POSTN, POU4F3, POU5F1, PPARA, PPARD, PPARG, PPARGC1A, PPARGC1B, PPIL3, PPP1CB, PPP1R15A, PPP1R16B, PPP1R9A, PPP1R9B, PPP2R5D, PPP3CC, PRAG1, PRCP, PRDM14, PRDM15, PRDM6, PRDM7, PRDX2, PRDX3, PRDX6, PREB, PREX1, PRG3, PRKAA1, PRKACA, PRKACB, PRKAR1B, PRKCD, PRKCQ, PRKCZ, PRKD2, PRKDC, PRKG1, PRKN, PRL, PRLR, PRMT1, PRMT5, PRMT6, PRNP, PRORP, PROX1, PRPF19, PRPF39, PRSS1, PRSS23, PRSS37, PRTFDC1, PSEN1, PSMA2, PSMA5, PSMA8, PSMB11, PSMC3, PSMD14, PSME3, PSME4, PSTK, PTAFR, PTCH1, PTEN, PTGER4, PTGES, PTGES3L, PTGIS, PTGS1, PTH, PTH1R, PTK2, PTK2B, PTK6, PTN, PTP4A3, PTPN1, PTPN11, PTPN6, PTPRC, PTPRD, PTPRS, PTPRT, PTPRU, PTTG2, PVALEF, PVR, PWP2, PYCARD, PYCR2, PYDC2, PYGM, PYHIN1, RAB11A, RAB11FIP2, RAB13, RAB1A, RAB21, RAB25, RAB29, RAB31, RAB33B, RAB37, RAB38, RAB3A, RAB3B, RAB3C, RAB7A, RAB8B, RAC1, RACK1, RAD1, RAD18, RAD9B, RAET1E, RAF1, RALB, RAMP2, RAMP3, RAN, RANBP2, RANGRF, RAPGEF1, RAPGEF3, RARA, RARB, RASA4, RASD2, RASGRP1, RASSF1, RASSF8, RBFOX2, RBM10, RBM14, RBM15, RBM22, RBPJ, RBPMS2, RBX1, RC3H1, RDH10, RDH11, RDH14, RDX, REC8, RELA, RELN, REST, RET, RETREG1, RFC1, RFC3, RFFL, RFX2, RGCC, RGN, RGS14, RGS2, RGS3, RGS4, RHBDD1, RHOA, RHOB, RHOQ, RIDA, RIF1, RIMS1, RIMS4, RIPK1, RIPK3, RIPPLY2, RND2, RNF11, RNF14, RNF168, RNF175, RNF180, RNF20, RNF207, RNF217, RNF34, RNF40, RNF41, RNLS, RNPS1, ROBO1, ROBO2, ROCK1, ROCK2, ROPN1, ROPN1B, RORC, ROS1, RPA1, RPA3, RPGRIP1L, RPL10A, RPL11, RPL19, RPL23, RPL26, RPL35, RPL7, RPN2, RPS27A, RPS27L, RPS6KB1, RPUSD4, RRAS, RREB1, RSPH4A, RSPO3, RTEL1, RTN4R, RTN4RL1, RUNX1, RXFP2, RYR2, RYR3, S100A1, S100B, S1PR2, SAA1, SACK1B, SAGE1, SALL1, SAMM50, SAMSN1, SARDH, SART3, SAV1, SAXO1, SCAMP5, SCG2, SCGB1A1, SCN11A, SCN2A, SCN4B, SCN7A, SCRIB, SCT, SDK1, SDR16C5, SEC24A, SEC24B, SEC61A1, SEC61B, SEC63, SEH1L, SEL1L, SELENOK, SELENOS, SEMA3A, SEMA3C, SEMA3G, SEMA4C, SEMA4D, SEMA4G, SEMA5A, SEMA6A, SEMA6B, SEMA6C, SEMA7A, SEMG1, SENP1, SERINC3, SERINC5, SERP1, SERPINA12, SERPINA6, SERPINB7, SERPINC1, SERPINE1, SERPINE2, SERPINF1, SERPINF2, SERPINH1, SESN3, SETD2, SETD7, SETX, SF1, SFRP1, SFTPD, SGO1, SGTA, SH2D1A, SH3BP4, SH3GLB1, SH3PXD2B, SHH, SHISA7, SHLD3, SHMT1, SHOC1, SHOX2, SHPK, SIGLEC15, SIRPA, SIRT1, SIRT3, SIT1, SIX1, SIX3, SKI, SKIC8, SKIL, SLAIN2, SLC12A2, SLC12A4, SLC16A10, SLC1A2, SLC20A2, SLC24A5, SLC25A10, SLC25A17, SLC25A21, SLC25A25, SLC25A27, SLC25A38, SLC25A48, SLC25A5, SLC26A3, SLC26A6, SLC26A8, SLC27A2, SLC27A5, SLC30A1, SLC30A3, SLC32A1, SLC34A1, SLC35B1, SLC35B3, SLC35D1, SLC39A10, SLC39A12, SLC46A2, SLC51A, SLC5A8, SLC5A9, SLC6A1, SLC6A8, SLC7A10, SLC7A11, SLC7A3, SLC8A1, SLC8B1, SLC9A6, SLCO1B1, SLIT3, SLITRK5, SLX1A, SMAD2, SMAD3, SMAD4, SMAD7, SMAP1, SMARCA4, SMARCB1, SMCHD1, SMG5, SMG6, SMO, SMPD3, SMPDL3B, SMR3B, SMURF1, SMYD1, SMYD3, SNAI1, SNAI2, SNAP25, SNAP47, SNCA, SNCB, SNRPB, SNU13, SNW1, SNX10, SNX14, SNX33, SOCS1, SOCS2, SOCS3, SOCS4, SOCS7, SOD2, SORBS1, SOX10, SOX11, SOX30, SOX8, SOX9, SP1, SP3, SP6, SPACA3, SPACA7, SPAG5, SPARCL1, SPART, SPI1, SPICE1, SPIDR, SPIN1, SPINK1, SPINK13, SPINK5, SPINT2, SPINT3, SPIRE1, SPN, SPO11, SPON2, SPRED1, SPRR4, SPRY1, SPRY2, SPRY3, SPTA1, SPTBN2, SPTBN4, SPTY2D1, SPX, SRC, SRCAP, SRD5A1, SREBF1, SREBF2, SRF, SRGAP2, SRI, SRSF12, SSB, SSTR1, SSTR4, STAG3, STAM, STAMBP, STAP1, STAR, STARD3, STAT1, STAT3, STAT6, STBD1, STC1, STIL, STIM1, STK11, STK17A, STK25, STK38, STK39, STMN2, STMND1, STOML2, STRA6, STRA8, STUB1, STX12, STX1B, STX6, STX7, STXBP1, STXBP4, SUFU, SULF1, SULF2, SULT1A4, SULT1B1, SUN1, SUPT6H, SWAP70, SYCP2, SYNE2, SYNPO, SYT11, SYT17, SYT2, SYT7, SYT9, SYTL2, SYVN1, TAB1, TAC1, TAC4, TACC3, TACSTD2, TAF11, TAF1L, TAF7, TAF9, TAF9B, TARS3, TAS2R42, TAS2R60, TBC1D10B, TBC1D20, TBC1D3D, TBC1D3I, TBC1D5, TBC1D7, TBL3, TBX1, TBX2, TBX20, TBX21, TBX3, TCAP, TCF15, TCFL5, TCIRG1, TCN1, TDRD5, TEAD1, TEK, TENM1, TENM4, TENT4B, TERB1, TERF2, TERT, TESC, TESK2, TET1, TEX14, TEX19, TFAP2A, TFCP2, TFF1, TFIP11, TGFB1, TGFB2, TGFB3, TGFBR1, TGFBR2, THBD, THBS1, THBS3, THY1, TIAM1, TICAM1, TIMELESS, TIMM23B, TIMP3, TIPRL, TIRAP, TJP1, TKFC, TKTL1, TLE5, TLK2, TLR4, TLR6, TLR9, TLX3, TMC2, TMED2, TMED3, TMEM108, TMEM119, TMEM132D, TMEM178A, TMEM204, TMEM64, TMIGD2, TMOD2, TMSB4X, TMTC2, TNC, TNF, TNFRSF12A, TNFRSF1B, TNFRSF21, TNFRSF8, TNFSF11, TNFSF13B, TNFSF14, TNFSF4, TNIP1, TNK2, TNKS2, TNNC1, TNNT1, TNR, TOB2, TOMM40, TOP2A, TOPORS, TOR1AIP1, TP53, TP63, TPH1, TPPP2, TPR, TRAK1, TRAP1, TRAT1, TRDN, TREX1, TRH, TRIB1, TRIM10, TRIM11, TRIM13, TRIM22, TRIM24, TRIM28, TRIM40, TRIM58, TRIM6, TRIM71, TRIM8, TRIOBP, TRIP13, TRPC1, TRPC6, TRPM4, TRPV4, TSC1, TSLP, TSPAN6, TSPO, TSR3, TTBK2, TTC39B, TTF1, TTL, TUBB, TUBB4B, TUSC2, TUT4, TWF1, TWF2, TWIST1, TWSG1, TXNRD2, TXNRD3, TYMS, TYW2, TYW5, U2AF2, UBAP1, UBB, UBD, UBE2A, UBE2D1, UBE2D3, UBE2D4, UBE2G2, UBE2J1, UBE2J2, UBQLN1, UBR1, UBR5, UBTF, UCKL1, UGDH, UPB1, UQCR10, UQCRQ, USF3, USP16, USP17L2, USP17L21, USP17L23, USP19, USP2, USP3, USP46, USP50, USP51, UVRAG, VAMP1, VAMP5, VAMP7, VASN, VAT1, VAV3, VCAM1, VEGFC, VEGFD, VIM, VNN1, VPS13A, VPS13D, VPS25, VPS26B, VPS35, VPS4A, VSIR, VSTM2L, VSX1, VTI1B, WARS2, WAS, WASF1, WASF2, WASF3, WASHC5, WDFY1, WDPCP, WDR35, WDR36, WEE2, WFDC2, WFIKKN1, WHAMM, WIF1, WIPF2, WNK1, WNT1, WNT10A, WNT11, WNT3A, WNT4, WNT5A, WT1, WWC1, WWP2, XBP1, XIRP2, XKR8, XPA, XPR1, XRCC1, YAF2, YAP1, YWHAB, YWHAQ, ZBTB1, ZBTB7B, ZC3H12A, ZC3H14, ZC3H8, ZC3HC1, ZEB1, ZFP36L1, ZFP36L2, ZFPM1, ZFYVE27, ZMPSTE24, ZMYND8, ZNF322, ZNF365, ZNF473, ZNF580, ZNF639, ZNF675, ZSWIM6, ZSWIM7
Column: bt-30-1-98-supple2.xlsx-GO_BP-POLR2F

Paper: PMC8724844 (part 10 of 138)
